Paper: PMC13592541
Source: Rummagene, which extracts columns of genes from supplementary tables. Genes are given as human symbols even where the study used another organism, and not in the table's order.

Column: v1.xml-Table_II-Biomarker
Genes (5): CASP1, CD4, FGA, IL1B, TLR4

Column: v1.xml-Table_III-Group_and_biomarker
Genes (39): BIRC3, CASP1, CAT, CBL, CCR5, CD4, CXCL12, CXCL8, CXCR4, CYBB, ELANE, FGA, HMOX1, ICAM1, IKBKB, IL1B, LCP1, LPAR1, LYN, NAMPT, NLRP1, NLRP3, NOD2, NR3C1, PAK1, PIK3CD, PNP, PRKCA, PTEN, PTGS2, PYCARD, RAF1, SCAF11, STAT2, STAT3, TLR2, TLR4, UBE2V1, ZFP36
